Paper: PMC3984279
Source: Rummagene, which extracts columns of genes from supplementary tables. Genes are given as human symbols even where the study used another organism, and not in the table's order.

Column: pone.0094888.s004.docx-0-Antibody
Caption: in three randomly chosen fields. Primary antibodies used in this study are described in **Table S2**  The information of primary antibodies used for immunostaining. (DOCX)  Click here for additional data file
Genes (10): ANPEP, AQP1, KRT18, MUC1, OSR1, PAX2, SALL1, SIX2, TBXT, WT1

Column: pone.0094888.s003.docx-0-Gene
Caption: repeated three times for biological replication. Primers used in this study are summarized in **Table S1**  The information of real time and RT-PCR primers. (DOCX)  Click here for additional data file
Genes (28): ANPEP, AQP1, CITED1, COL1A1, EOMES, EYA1, FOXA2, FOXD1, GAPDH, GDNF, HOXB7, HOXD11, MAP2, MIXL1, MYH11, OSR1, PAX2, PAX6, PECAM1, RUNX2, SALL1, SERPINA1, SIX2, SOX1, SOX17, TBXT, TEK, WT1
